Paper: PMC2623309
Source: Rummagene, which extracts columns of genes from supplementary tables. Genes are given as human symbols even where the study used another organism, and not in the table's order.

Column: cin-6-0165.nxml--Gene_name; cin-6-0165.nxml--Stresses
Caption: average of this time-dependent sensitivity in equation (6) and list the sensitivity scores in **Table 3**  Sensitivity scores under heat shock, oxidative and ER stress between cancer and normal cells. This table provides a snapshot of sensitivity scores with ranking in each condition, where red and bold marks denote each gene with higher sensitivity value between cancer and normal cells under one of the three stressesCell type Gene namep53ARFMDM2p21cdk2RbMAPK14Wip-1Siah-1β-cateninPTENPIP3AKT2CCNG1PP2Ap73
Genes (9): TCEAL1, CDKN2A, PTEN, MAPK14, AKT2, ARHGAP24, PTPA, MDM2, CCNG1
